Source: Rummagene, which extracts columns of genes from supplementary tables. Genes are given as human symbols even where the study used another organism, and not in the table's order.

Genes (6): EGFR, ERBB3, FOLH1, GRPR, SSTR2, VEGFA
Column: diagnostics-11-01235.nxml--Molecular_Target
Caption: summary of molar activities obtained for the targeting paradigms discussed above is included in **Table 3**  Summary of molar activities and reaction conditions obtained for 55/58mCo with various targeting agentsSSTR2PSMAVEGFGRPRFolate ReceptorEGFRHer2HER3

Paper: PMC8306844
